Paper: PMC11557885
Source: Rummagene, which extracts columns of genes from supplementary tables. Genes are given as human symbols even where the study used another organism, and not in the table's order.

Column: 41598_2024_Article_78965.nxml-Table_3-Gene_Code
Genes (13): CKAP2, EBP, EIF4G2, ETF1, GSS, HMGCR, MAP4K2, MINK1, PTPRC, RIC8B, ST3GAL5, ZNF311, ZNF655
